Paper: PMC8665012
Source: Rummagene, which extracts columns of genes from supplementary tables. Genes are given as human symbols even where the study used another organism, and not in the table's order.

Column: v1.xml-Table_1-Formulation_code
Genes (5): ATP5PF, F3, F7, F5, F2
